Source: Rummagene, which extracts columns of genes from supplementary tables. Genes are given as human symbols even where the study used another organism, and not in the table's order.

Genes (89): H1-7, PURG, PRKRA, RPL36, ZC3H3, CPNE4, RPL30, CAND1, RPL14, LYAR, PRR11, LIN28A, RPL7L1, IFI16, CNBP, NPM1, SRSF6, RPL13, MYBBP1A, RBM28, FGF3, RPL11, MAGEB2, MRTO4, RPS10, PEA15, RBM4B, RPL3, ZNF524, DGCR8, SRSF1, RPL7A, RPL28, MAGEB10, SURF6, FGFBP1, NSA2, MCPH1, ABT1, FBL, H1-1, DNMT3L, WDR46, ZNF668, NPM3, ZC3H10, H1-4, RNF151, RPL31, PPAN, ZNF574, FAM9B, ZNF467, NEIL1, CDC23, RPL19, KIF14, EWSR1, RPL10, MKI67, H2AC17, TRIM28, RPS8, ELAVL1, RPL23A, KRR1, RPL4, H4C1, PNMA8A, ZNF346, IL17B, RPS6, RRP8, SRSF5, FBXO7, RPLP0, SNIP1, ADARB1, RPL37A, ESR2, FOXA1, RPL13A, RECQL4, MAK16, RPL8, RASGRF2, NR2C2, RPL15, RPL35
Column: supp_079149.122_Supplementary_Table_S2.xlsx-BioGRID_Human-Official_Symbol_RSL24D1_Interactor
Caption: Supplemental Material

Genes (5): MRTO4, RSL24D1, BOP1, PES1, WDR12
Column: supp_079149.122_Supplementary_Table_S2.xlsx-HuMap_2-Complex_2_HuMAP2_01531
Caption: Supplemental Material

Paper: PMC9808572
